Source: Rummagene, which extracts columns of genes from supplementary tables. Genes are given as human symbols even where the study used another organism, and not in the table's order.

Genes (36): BRCC3, CYLD, OTUB1, OTUB2, UCHL3, USP1, USP10, USP11, USP13, USP14, USP15, USP17L2, USP18, USP2, USP20, USP21, USP22, USP27X, USP28, USP29, USP3, USP32, USP33, USP35, USP37, USP38, USP39, USP4, USP44, USP47, USP48, USP5, USP51, USP7, USP8, USP9X
Column: v1.xml-Table_1-EMT-associated_DUBs

Paper: PMC13720446
